Paper: PMC4132906
Gene lists read by software from the paper's tables and supplementary files (Rummagene). Names were converted to human gene symbols, whatever the organism studied; row order is not kept.

Column: 12885_2014_4753_MOESM3_ESM.doc-0-Gene_symbol
Caption: two lung fibroblast cell lines stimulated by TGF-β: HFL-1 (GSE27597) and IMR-90 (GSE17518) [22, 2**3**]  Additional file 3: Table S3: The 196 ‘TGF-β-regulated genes’. (DOC 176 KB)
Genes (194): ACLY, ACSL3, ACTA2, ACTB, ACTG2, ADAM19, ALDH18A1, ALDH1B1, AMIGO2, APBB2, ARF4, ASNS, ASS1, B4GALT4, BGN, CALD1, CALU, CAP1, CARS1, CAV2, CAVIN1, CBS, CCN1, CD55, CDC42EP3, CDKN2B, CEBPG, CEMIP2, CHAC1, CLINT1, CNN1, CNN3, COL11A1, COL1A1, COL4A1, COL5A1, COMP, CORO1C, CREB3L1, CRIM1, CSRP1, CTPS1, DDAH1, DDIT4, DKK1, DKK2, DNAJC10, DPYSL3, DYNLT3, EDEM1, EIF2S2, EIF4EBP1, ELN, EMC1, ENTPD7, EPRS1, FBN1, FERMT2, FKBP14, FLNA, FLNB, FN1, FST, FSTL1, GBP1, GFUS, GOLT1B, GRAMD2B, HACD2, HMGCR, HSP90B1, HSPA13, HSPA5, IARS1, IDI1, IGFBP3, IGFBP7, INSIG1, ITCH, ITGA5, ITGA7, ITGAV, ITGBL1, KRT18, LDHA, LDLR, LIMS1, LIMS2, LMCD1, LOX, LOXL2, LRRC59, MAK16, MAP3K7CL, MCAM, MICAL2, MLLT11, MORC4, MPZL1, MRC2, MRPL3, MSMO1, MTHFD2, MTMR2, MVD, MYDGF, MYL9, MYO1E, NANS, NAV3, NEDD9, NNMT, NT5DC2, ORMDL2, P3H1, P3H2, P3H4, P4HA1, P4HA2, P4HB, PAICS, PALLD, PAWR, PCK2, PDGFC, PDIA4, PDIA6, PDLIM5, PELO, PGM3, PHLDA2, PLAUR, PLOD1, PLOD2, PMAIP1, POGLUT2, PRPS1, PRSS23, PRUNE2, PSAT1, PTPRF, PTS, PXDC1, PYCR1, RAB3B, RAI14, RCN3, RDH11, SEC23B, SEL1L3, SEMA3C, SERPINE1, SERPINE2, SERPINH1, SH3PXD2A, SHMT2, SLC16A1, SLC1A4, SLC31A1, SLC38A1, SLC39A14, SLC7A1, SLC7A5, SPARC, SPOCK1, SQLE, SRPX2, SSR1, SSR3, STK17B, SULF1, SYNE1, SYNGR2, SYT1, TAGLN, TARS1, THBS1, THBS2, TM6SF1, TMEM45A, TNFRSF12A, TNFSF4, TPM1, TRIB3, TSLIG3A, TSPAN13, TUFT1, UCK2, UGGT2, VCAN, WDR1, WDR41, YIF1A, YKT6
